Paper: PMC2267478
Source: Rummagene, which extracts columns of genes from supplementary tables. Genes are given as human symbols even where the study used another organism, and not in the table's order.

Column: 1471-2156-9-13.nxml--Gene_Name
Caption: haplotype (PAV), with recombinants between these two haplotypes being extremely rare by comparison (Table **13**)  TAS2R38 haplotypes, their corresponding prototypes, and frequencies in the Asian Indian cohortGenotypeGTACCGGCGGTGCTGCCA
Genes (11): CAPN10 CFH AGT ALOX5 TCF7L2 GNB3 TAS2R38 PTPN22 SLC24A5 CYP3A5 RET
